Paper: PMC11408218 (part 1 of 4)
Source: Rummagene, which extracts columns of genes from supplementary tables. Genes are given as human symbols even where the study used another organism, and not in the table's order.

Column: Table1.xlsx-Table_S3-Unnamed_1
Genes (5): KRT8, PCSK5, ECD, APC, PCSK7

Column: Table1.xlsx-Table_S7-Table_S7_Differentially_expressed_genes_DEGs_in_cord_blood_compared_with_maternal_venous_blood_C_vs_M_in_HUU_group
Genes (2365): SLC6A8, OSBPL9, STAT5B, PDLIM2, TNS1, BCL11A, ZNF428, TRIM7, NREP, MARS1, RNASEL, ITSN1, H2AX, ELAPOR1, FAXDC2, C9orf153, ZC3H12A, CR2, IRF2, PIK3CD, NUCB2, TNFRSF1A, ADCY9, USB1, ASH2L, TMEM140, CNIH3, THBD, REXO5, GATA1, EDEM2, ATP5MF, STEAP4, SEMA7A, MSH2, PPT2, ZER1, PHF11, PLAGL1, EGF, IL18R1, NOG, APOC1, RPS4Y1, C5AR2, PARP9, DLEC1, SMC2, B3GAT1, EVI2B, TNFRSF10C, RHBDD1, SH3BP2, SCARF1, RESF1, MGAT3, DHFR, ARHGEF40, DOC2B, PHF14, CXCR2, CNN2, PHF12, BSG, DHX34, CENPN, ZNF385B, TCEANC, ZNF22, C3orf62, EOGT, SIGLEC5, MANSC1, NOS3, TGFA, PMEPA1, WWC3, ALDH9A1, ARHGAP18, MNT, RHOQ, RMND5A, MAP3K8, FAM53C, GLT1D1, AGPAT5, TPM2, EPOP, FBLIM1, BOP1, CNKSR1, ARRDC3, PELO, ACSL1, MAP3K5, STK11, DNAH17, CEACAM3, TRIM10, KLHL3, LRRK2, CARMIL1, CAMKK1, PINLYP, SWT1, ATP1B2, INHBA, DPCD, IBA57, SRGN, IGF2BP1, PLEKHH1, CD2AP, KRT81, UBXN10, DTHD1, KDM6B, VTI1B, SH3BGRL2, SLC6A12, GPA33, PCGF5, PTPRN2, CENPM, C5AR1, CCDC167, CLEC9A, ADGRG6, FOS, IFITM1, ZBTB10, TAPBP, MYC, MINPP1, CD274, CCNDBP1, H2BC11, SLC66A3, EPB42, AK5, CLIC1, PTTG1, MAP2K4, MPC2, ZNF107, MRPL48, PBX1, CAMSAP3, UBE2C, SPRY1, COBL, SLC25A37, SLFN11, SIRT7, APBB3, DAZAP2, HSPB1, KLF10, UBN1, PPOX, RASSF1, NUMB, ISCA1, KPNB1, RAB24, KLF11, RIPOR3, HIP1, CTNNAL1, TMEM245, ZNF230, MYO1B, SLC9D1, EPB41L1, CEBPE, CITED4, H2BC15, HSPH1, GNA11, CELF2, PKDCC, GALM, ATXN1, ZNF285, AURKB, FCGBP, CHEK2, ADAM9, PPIF, FNIP1, ANKS6, TBXA2R, FBLN2, IST1, TBK1, KPNA2, CDC16, ATXN10, P2RX7, SETX, IFT80, TSPO2, BIN2, NFE2L2, ARNT2, CD300A, MAST3, JUP, USP9Y, HMBS, PDK3, RANBP10, RNF213, SLC6A6, DCK, SACK1D, AP2S1, CTSA, FERMT2, RNF141, ABCC4, TRIM58, ABCB5, MX1, ZNF319, STAT2, APOBEC3G, RPP40, SLC1A5, RELN, CHIT1, FIS1, INKA1, NADK, ITGAX, PLEK, ERV3-1, FBXL4, TNFSF14, ST18, TMEM225B, DENND2B, MX2, SEC14L3, MZT2A, SLC49A4, CDKN2D, DNPH1, BTF3, TMEM164, SERPINF1, ANP32B, VWA1, PIAS1, CCNY, ARRDC4, LAMP2, HNF4A, IQSEC1, MARCHF8, PRDX6, SYNE2, CCDC127, HCAR3, SP100, FKBP5, CNRIP1, HSPG2, TACC1, SNAI3, TUNAR, RORC, ZFPM1, COP1, RIPOR2, CAMSAP2, VPREB3, SLC22A16, KDM5C, KMT2D, APEX1, ELOVL6, GINS2, PAPPA, KBTBD6, CHN2, PPP1R12B, NME4, CYB5R4, DGAT2, NUCLEOLIN, ACSL6, ZSWIM6, CD79A, NF1, APOO, SIRPA, RP1L1, ITGB1, SLC2A14, VNN2, CCDC149, ACOX1, LCP1, PIMREG, RNASEH2C, ASIC1, MCM3, PLAC8, EPHB1, LTF, NHLRC4, APOBEC3A, SLC46A3, DEFA1B, LHFPL2, SLA, BCL2L13, PRG3, TMOD1, MYD88, STAT3, STOM, PARM1, DUT, AKNA, ITM2C, PLCL2, EIF2AK1, CXorf38, ALDH5A1, GNAI1, GADD45G, STAM, OSBPL6, OR6N1, RUNDC3A, SBNO2, RUMY2, SNRNP25, CSF3R, ANKRD13A, NET1, BYSL, MAB21L3, DEFA5, CCL5, GPR68, A4GALT, CYBC1, PLLP, CACHD1, LOC400499, ALDH7A1, HPS1, TRIM21, PCBP4, YBX1, FGD4, KLF1, WDFY3, TUT7, SELENOK, TXNRD3, KATNBL1, IL15, LAG3, FAM8A1, AMN, HEMGN, MXD4, PTPRF, MELK, ABCC3, MAOA, CNTNAP3, SRRM2, EVA1A, TDRD9, MCM10, CD79B, ZNF711, ST14, TMC5, EPPK1, CDS2, FLVCR2, CA2, TBC1D14, MAP3K3, ZNF462, MKI67, HMGA2, KCNH3, TMEM71, PKP2, MICALL2, TIPE1, SOD1, RMI2, PTPRK, FGFR1OP2, RBMS3, CCDC28B, INKA2, ARFIP1, AGMAT, HDGF, NFKBIZ, FHDC1, PTGFR, ORMDL3, N4BP1, ZNF415, DMC1, EPSTI1, RANBP1, CHST7, DCXR, PLAG1, TOP3A, ITLN1, NDUFA3, MFSD2B, N4BP2, UBB, TICRR, NAP1L4, CES1, SPRYD7, GMPR2, TLR6, BMP2K, RBM47, FOXP2, BMAL2, EIF3J, RAC3, DENND5A, RNF24, CXCR1, IL6R, CLIC2, PGM2L1, SPTLC3, HMGN5, CRISP2, ADORA1, DYNC2I2, TSPAN7, PLK4, MTBP, RC3H1, PDE2A, RILP, TUSC3, MIDN, KLHL21, MAPK8IP3, CANT1, CREB5, NUDT5, SLC6A9, CLPX, DHX29, TCN2, CRIPT, KREMEN1, MBD5, KIF7, NBPF15, ZFAND4, CLCN3, IFNGR2, TMEM167B, OR2T8, KRT1, SHANK3, PLIN4, MARCHF3, WDR62, PXN, TRIM38, OAS3, TXNIP, CDCA7L, PRRT4, FAHD1, GSTM5, ABCB6, PLVAP, ERVFRD-1, PRSS23, LMNB1, HSPBAP1, FAM246C, TSHZ3, SYTL3, BCL10, FOXO4, PDHA1, UBXN2B, VCF1, BIRC5, TLN2, SMOC2, MS4A3, WWTR1, GIPR, PXMP2, CAMK2G, DEFA3, NUDT4, SLC2A3, DUSP18, RAB2B, SEMA4B, RRAGB, H2AC6, SIPA1L2, MAFB, NSMCE1, SPG11, LRRN3, TCF3, NR3C2, CCDC91, TAPBPL, CNPPD1, TRIM8, PBK, OGFRL1, LAPTM5, RAD51, GLIPR2, SLC25A44, ADGRE3, ALPK1, RGS2, MEF2D, NAP1L5, DMAC2L, MYT1, MTHFD1L, IKZF3, TIMM13, SLC20A1, ABCA1, TASL, LOC124904411, DACT1, PCMTD2, PRKCB, ADAMTS2, PARP8, CLEC18A, ST6GALNAC2, ST6GALNAC1, AIDA, ELL2, TRADD, ZC4H2, CD58, HMMR, GDF15, KRT79, ZBTB38, FHL2, SCN1B, MGP, VSIG4, SYDE1, ARHGEF17, ZNG1C, MLKL, TMEM9B, TLR5, ABCA2, CD70, STX11, MYO5C, LYL1, ERN1, AGO4, C1QB, PDCD1LG2, IL12RB1, CYP1B1, SESN3, IRF1, GBP1, UVSSA, NCAPG, ACSL5, MCOLN2, SPIDR, CLDN4, OR2W3, KCNMA1, CCR5, CTSE, ZBP1, TNFSF12, FAM153A, IFIT3, TMPRSS9, SLC4A1, DMTN, CBX7, CCT3, SNX10, B3GNT9, MT1E, FBXO7, GID4, CFAP20, MPP1, POLD2, ATG16L2, SLC26A8, CCT2, EGLN2, DNAH10, AK1, TCEAL9, PITHD1, CLDN9, PSME4, SOD2, CCR1, TMEM217, MEOX1, ARHGEF12, TLR1, DCUN1D1, PRXL2C, MSR1, CAPZA2, PAX5, B4GALT2, MARCO, ELN, CCPG1, GLRX5, TNFRSF19, BLTP3B, PSMB8, SPX, HPSE, TMIGD2, OLFM2, ADAMTS10, XPC, RCCD1, DGLUCY, LAP3, RNF111, SRPK2, KIF21B, FECH, CHST15, TFDP2, RHBDF2, CENPO, RIPK3, CCR9, ARHGAP26, RPL7L1, RCL1, PIK3C2B, MFAP2, HEXB, TGM2, CLMB, DTL, ALDH4A1, FADD, RHAG, ZNF438, ERG, BICD2, IKBKB, RPA1, BBOF1, AIM2, BPI, MCTP2, SEL1L3, GALNT6, TNFRSF17, PASK, STK10, TRPV4, LMBR1L, SPC25, APOL6, MAF, KIF13A, RETN, NABP1, UBE2H, PAGE2B, H1-10, GLDN, MOB1B, FOSL2, RPIA, IFITM2, MOSPD1, POLR1D, E2F2, RALB, CCNB2, KCNQ5, CENPF, MYO18B, SEMA6A, ITM2A, RALGAPA2, ATOSB, PPP1R14B, XRN2, IGF2BP2, RNF130, RNF13, LILRA5, AGPAT4, GPAT4, DDI2, RPF2, ZDHHC18, THNSL1, CDC25A, SMIM1, AKT1, NUDT1, WIPF1, KIF20A, BNIP2, TMEM63B, OASL, GABARAPL2, TYK2, TOX2, ADGRG1, ZNF653, PARP4, ANTXRL, INO80C, ADAM8, GATA2, AHCY, MICAL2, PILRA, SOX12, CSNK1D, IFNAR1, C1QA, E2F3, STRIP2, TNFSF10, E2F8, TMEM144, SLC2A1, PDE6G, GRIN2C, RAB11FIP4, PCLAF, QSOX2, ZNFX1, ACY3, IL10RB, ALDH6A1, GTSE1, MRTO4, RNF5, NLGN3, FOXO3, ZNF215, SLC7A11, AR, GCA, ADGRA3, MYOF, HOXC4, KIAA1586, BCL2L15, RPS6KA1, GRB2, MBP, BICRAL, CTSS, RHEX, SELENBP1, CACNA2D2, PPP1R3D, SARM1, STRAP, SH3GLB2, BABAM1, FAM219A, VMP1, TAL1, CCDC187, TIMELESS, SLC16A5, IRAK4, NIBAN3, ERO1A, LIFR, CD48, KRT86, CETN2, CPT1A, TRAPPC14, OSGIN2, TIE1, BUB1, PSMF1, FOXP1, STMP1, WDR91, MYH14, THEM5, UBE2T, SGK1, KIF6, SNX22, ZRANB1, MSL1, SKA1, GH1, BTN3A1, NNMT, IFI6, IGSF3, CHID1, BEX4, CREBRF, ROBO1, NEIL3, PKMYT1, FANK1, RHOBTB3, ANKHD1-EIF4EBP3, PACSIN3, HEMK2, CLK3, ADAR, SLC12A9, CYRIA, CASP4, ELOF1, HLA-E, KIF26A, KAT2A, APOE, KCNA2, AKAP12, NUAK2, MACO1, CTSL, TMCC3, OPLAH, IL40, BACH1, FKBP11, FAM178B, TNFAIP2, GADD45B, GGCT, STMN3, SERPINI1, S100A11, UBL7, VCF2, RGS6, CDKN2B, AREL1, CABP5, LIMK2, CLIC3, NPTN, CYB561D2, MR1, ANO1, ADRB2, ITM2B, CFAP58, KCNS1, PLXNA2, NPAS2, SNTB2, SORBS1, CYB561, FRMPD3, MXI1, FOXO6, TPGS1, TMEM14B, ZBTB47, ARAP1, JUNB, SHISA4, UCP2, RBM5, LYRM4, KCNH7, WDCP, EOMES, SEC14L4, CNEP1R1, PRL, LCP2, LINGO3, ODAD4, RNF103-CHMP3, RSRC1, HELZ2, MYH11, EDIL3, DDX3Y, UQCRH, ARSG, SEMA4D, CPB1, ZFP36L1, PDLIM4, CCN1, MYBPC3, BTNL8, GIT2, CHRNB3, ACSS3, LRRC4, DNAJB2, SLC25A20, MSL3, ESPL1, TEPSIN, POLE2, DLL1, RBM20, BATF2, KRT2, CCR2, LTK, GHITM, CAMP, TMEM184B, PCCB, CCR7, FYRD1, MID2, MYO5A, NOSIP, SLCO3A1, REM2, ZBTB32, NRBF2, YARS2, NSUN3, SIPA1L1, NRP2, DPYD, PCNX1, BLK, B2M, EXOC1, RNASET2, TLE2, MSC, DTX3L, SRSF8, FCRL6, TLR8, PANK2, CAV1, EPB41, WEE1, TRIM9, RBX1, PRCP, CLEC12A, TLR4, RTN2, PRKCG, CDK14, TLCD2, EXT1, ZMYND15, MKRN1, PYCR3, SPAG5, POLD1, TENT5C, SLC22A31, FRMD6, SIAH2, FANCC, PSMB6, BTN3A2, NCAPG2, JAKMIP1, ADAMTSL2, DHRS11, MXD1, CXXC5, RHOB, EXTL3, SLC27A2, GSPT1, ZNF683, MMP2, POLQ, DHRS7, PHF13, SEC62, PHF1, CDC20, CASP8, TAF4B, SGSH, PRDX1, FKBP1B, PLEKHO2, NAMPT, GOLGA7, TFPI, GBP3, BID, CPOX, COL26A1, GPR65, CKAP2L, ZNF704, PCNA, MARCKSL1, SAMD1, KLF6, PSMB9, PGS1, SERBP1, FUT7, POLE, MPPE1, IFIT2, TOP2A, SSH2, CMTM2, DENND4A, AUNIP, RETREG1, TET2, TRANK1, TRIM56, CDK6, C9orf72, CCDC138, EFEMP1, PIK3R5, RIDA, BIRC2, SNCA, CDC42EP3, FAM117B, SLC16A1, F5, NLE1, NOD2, DSE, SAMD8, PAPLN, SKAP2, DMPK, TSHZ2, EI24, MAN2B2, SVBP, AUTS2, TINAGL1, YIPF1, ACVR2B, ABHD2, CPSF7, BTBD9, FASLG, ANKLE1, ZNF135, TMTC2, ANKRD13D, RAP2A, PYCR1, ATG14, RAB3D, ODAD2, IFNGR1, PANX1, PGLYRP1, POSTN, SLC22A1, COXFA4L2, PRR33, NLRP12, EVI2A, USP6NL, SHCBP1, EFHD2, TMEM273, SOCS3, FYCO1, ERMAP, GOLGA1, STMN1, TLE3, SMARCA1, U2AF1, TP53INP1, ZNF229, MCM2, EPS15, ORC6, TFR2, SLC12A6, CRB1, F2RL1, IMPA2, ZNRF2, ESPN, STK38L, COX17, PDZD2, SARDH, MEFV, DZIP3, DUSP6, DHRS9, SMAD6, IL15RA, PXDN, HYAL3, JAK2, NRARP, TFRC, TMCC1, NECTIN4, PIWIL4, IL10RA, PAICS, ARHGEF11, LONRF3, GLIPR1, ADAM19, ADAP2, FPR1, LYZ, CIP2A, LUM, ART4, ZNF483, CDC27, HSD17B11, ELANE, SPDL1, RGS18, TMEM14C, IFRD2, ANKRD9, KCNJ15, ADIPOR1, CEP63, MAF1, ATP8B4, RPS8, LPAR2, AVIL, CLIP1, ABTB3, FOXM1, CDC34, COL6A3, TMCC2, ARRDC2, PTPRN, PAGE2, CDCA5, EXO1, SLC25A39, ZNF521, PITPNA, NLRC5, SFXN3, TYMS, SYT11, KANK2, RELT, CDK1, S100A16, WIPF2, TAS2R40, MYB, SSTR3, GDPD3, PLPPR3, MCM4, HLA-B, SCD, N4BP3, UBE2O, FUT8, CDH23, ZNF267, H3-3A, CHAC2, CDCA3, LOC122455342, PDE4D, CPQ, STRADA, PPP2R3C, SHPK, EIF1AY, BACH2, TACSTD2, SRRD, LAMP1, AIF1L, CBX6, YIPF2, TPST1, PANX2, RAB25, FHIP2A, PPP1R18, LAPTM4A, IFI44, SUSD4, ADD2, YPEL4, GINS1, RAF1, NFIX, EXOC6B, SNAP23, SSPN, MOB1A, CSAD, HEPACAM2, H1-0, EEF1AKMT4, CST7, TMEM121B, SACK1A, TEDC2, ADA, SCML1, SVOPL, FAM20A, GPR34, CLDN16, LDB2, CDT1, ZNF333, TSEN34, OSM, PARP14, COL5A1, HECTD4, ORC1, KAT2B, LATS2, BAALC, NUGGC, TARM1, CA1, FGL2, GOT1, VCPKMT, C9orf78, MST1, HERPUD2, CYRIB, FRY, MBD6, SPOPL, MEGF9, UACA, RPL21, SECTM1, STAP2, MTA3, BMAL1, CRISPLD2, OSBP2, ZWINT, SIAH3, CMAS, SRPK1, TGFBR3, SMIM10, NEDD9, HROB, GULP1, DEAF1, LITAF, DEFA1, CROCC2, CFAP210, HNRNPH2, IFT52, POFUT4, BCL6, RUSC2, PDK4, SLC22A5, BTN2A1, TWF2, CRIP2, SEC24D, CCL3L3, DLGAP4, FBLN1, MRPS16, SNRPF, MRPL21, ZFP28, RRM2B, SNN, HJURP, CHI3L2, MAPK13, DSP, GRIK5, TCN1, BNIP3L, CENPI, RNASE3, UBE2W, GYPA, PELI2, OSBPL2, C9orf40, NSUN5, GOLM2, BAZ2A, UBQLN1, CCNF, PLD4, TSPAN5, TMEM52B, REXO2, LSMEM1, MRC2, TIMM23, IER2, CLPB, ELL, CCT4, FKBP4, FCGR2A, KEL, GK, NEFL, TMPRSS4, C5orf58, HTRA4, SACK1F, QTMAN, VSIG10, TMTC1, SMCO4, SLC7A8, RNF149, NACC2, HMGB3, NAP1L2, DOCK5, STOML2, ANLN, ARHGEF37, CEBPB, ARHGAP27, PRDM8, LZTFL1, UBAC1, ABCG2, PAQR7, VCPIP1, THSD7A, SCML2, NSMAF, GYPE, IRF2BPL, ZSWIM5, C1RL, SLC6A19, HLA-F, SLC9A8, IGF2, BEX5, FTL, DDB1, CWC27, FN1, TIPARP, AURKA, KIF18B, CKS1B, BGN, CAMK4, SLC25A5, FBN1, SERF2, LGR6, RFC3, CPXM1, LPO, FCGR1A, ZFTA, MLX, H3-3B, TUSC1, SPTBN2, RBFA, TNFSF18, TFDP1, SDC2, TMEM86B, MACROD2, BZW2, GMIP, LYN, KCTD12, SVEP1, PHC2, ZNF106, GJA4, CENPA, GBP2, GPR27, PDZD4, CYREN, DYNC2I1, CABLES1, DEPDC1, COL4A2, CBX2, SAP30L, PPCDC, LILRB2, CD53, AEBP1, HILPDA, DOK3, CNN3, STAP1, FAM168A, DEFA4, RUFY4, ABLIM1, GKN2, RPL22, DEF8, TECTA, CRACD, MED15, CAPZA1, ZNF334, PLEKHN1, PFKFB3, CR1, NHSL2, MZT2B, PCDH9, TTC22, RASSF3, TBKBP1, DOCK4, SPIB, RASGRP4, KLF9, KIAA0319, KIF14, ANKRD55, SLC45A4, CLEC2B, ARL4A, SNX27, PRTN3, ARHGEF35, MME, FPR3, CX3CR1, FUNDC2, GAL3ST4, PKIG, MMP25, KIFC1, FLT1, KIF4A, MICA, SOAT1, LEPR, PIP4K2A, CCNA2, TLCD4, WHRN, ATP2C2, CLEC7A, SOX4, BMP3, MATN2, TRIM45, DNAJC6, PSG3, ATP6V1A, FAM131B, REPS2, GALNT3, NEBL, LY96, SEC61A2, RHBDF1, JAML, ELF4, BSPRY, DENND4B, STRBP, DYNLL1, TIMM8A, BCL2L1, RUBCNL, SCO2, ARVCF, BORCS8, TPM4, WDR26, TRIP13, KLHL2, TTC12, TBCEL, TTC9, PREX1, H3-5, FYB1, HHEX, TIMP1, BUB1B, APOL2, PFDN4, HSPA4L, IRF9, KIF19, PPME1, DCAF11, NMI, QTGAL, EPDR1, PRSS2, CTBS, IFT56, EXOC6, HTRA3, COL1A2, TMIE, RGS16, TCL1A, ZNF418, BPGM, H2AJ, HSP90AB1, ZNF33A, FBXO9, HDC, PICALM, PIP5K1B, WLS, NUF2, TROAP, CCDC34, PNMT, SPECC1, EGLN1, EPOR, BEST3, CSF2RB, RFESD, MAU2, CLEC11A, ST3GAL1, SLC16A6, P2RY13, TNFSF13B, CD24, RASSF8, GNG12, TERF2IP, SGSM1, RAD23A, HTATIP2, MAP1LC3B2, FAM234B, TMEM106C, ALYREF, IPMK, LIPN, RNF166, MACC1, CAP1, SLC2A9, ARL15, ANPEP, NPC1, RRP9, PAWR, IFI16, KCNE3, DCAF12, POC1B, MCMBP, DPPA4, ETV6, LHFPL5, TXNDC5, MYL6B, TPX2, SASH3, PIP5KL1, DNAJB4, BEST1, HAGH, XPO6, NPNT, CDC6, NR5A1, ZFP36, SLC2A5, CENPU, LRP5, IFRD1, ST13, ACP1, AOC2, UBE2D1, ASAH1, DCHS1, CPA3, CDH1, TK1, MAP4K5, APOL1, ZNF396, PBLD, DCN, NETO2, PPP4R1, HSPA2, GPC3, NCOA1, TRIP10, CYP4F3, IL1R2, PANK1, LAT2, ZSWIM8, KNL1, NEDD4L, CD46, RGS10, SLC7A3, AMOTL1, GAB2, UBQLN2, TTK, ACOT9, UROD, CCNB1, RRM2, RGS3, PDE9A, LPCAT4, CR1L, ACKR2, FNDC3B, OTX1, C16orf54, ZNF154, CDCA7, RASSF2, CPXM2, SIGLEC1, MBOAT1, COL17A1, ESRRA, ATP6V1B2, QPCT, IFFO1, CIT, NTAN1, OSBPL11, ARHGAP25, DGCR2, POU6F1, CD200, TBC1D25, POFUT2, SLC8A1, CFLAR, KIF5C, TRIM59, SLC5A10, OBSL1, MKNK1, TIGIT, RRM1, KCNN3, LPP, GAB3, PALD1, PRKAR1A, STK36, EPX, KDM5D, AHCTF1, FRAT2, MEST, FBXO38, IL1RN, KCNN1, CDKL1, MIA2, TRAK2, CXCL16, JAZF1, TNF, FAM174A, TESC, DAPP1, TMX4, TSPYL5, ANK1, BLVRB, TMEM70, OAZ1, ARMH1, ZNF276, PRDX2, KNDC1, GPSM1, ZBTB12, ZCCHC2, PRDM1, MOSPD2, PEG10, ASPM, SPATA9, GCLC, MRPL42, LMNB2, LIN7A, SPC24, FNBP1L, SLAMF7, TMEM139, RIT1, PTPRE, HAUS4, IGFBP4, OLR1, TUBG1, JPT2, MAMLD1, IL18RAP, ARL11, PKP3, ATP6V1D, NFATC4, LARP1, C1orf116, TGOLN2, KCNK5, RNF135, LTB4R2, RPS5, LGR4, LDHB, BEND7, LCN2, TCP11L2, TAP2, TREM1, SOX6, RNF10, USP3, CILP2, HEXIM1, MYCN, SERPINE2, ERVH48-1, SETD1B, PACSIN2, PTK7, ST8SIA4, LRRC2, RECQL4, CCR10, NCOA4, MTSS2, SHLD1, ISCU, IFT140, CXCR3, NPEPPS, COL4A5, NFIC, PPP2R5C, MPZL3, EIF1B, ALAD, SLC15A4, FZD1, CMPK2, MCM7, IGF2BP3, GALNT5, CALHM2, YES1, FCRLA, MT1F, CACUL1, RAB30, ZNF487, PHF21A, SLCO2A1, RNF152, WNK1, GYPB, CMTM6, SLC25A21, PGRMC1, PLXNC1, CEP83, TTC28, GSR, LAGE3, SGIP1, RIOK3, YIPF6, SH3BP5, NCAPH, FCHSD1, AQP10, THOC7, CCS, TANGO2, CISD2, PCYT1A, DLGAP5, ANO5, CYTH4, PRRG4, APOBEC3H, ARAP3, KIF23, RFC4, PPM1F, PIN4, MNDA, BANF1, LEF1, ELF2, EIF4E3, RAP1GAP, PPP2R5B, PTPN12, RAI14, TLE1, PPFIA4, HES1, TRIM69, ADAM23, SGMS2, IRAG1, RARA, DUSP1, FAM47E, ZNF182, FBXO5, HAL, TBC1D22B, USP12, XKR3, VASP, RTN4, TTC16, CENPE, SUSD6, SEPTIN11, FAM20C, SMARCD3, GPR155, TMEM45A, HSDL2, IRAG2, FAM20B, RIC3, OTOF, ADGRL3, MAEL, CPD, NBEAL2, GBP5, UEVLD, SRBD1, NME1, GLB1L2, DPM2, SLFN14, NSUN7, PNP, ZNF607, SMTNL1, GINS3, SUPT20H, MYBPC2, RAB11FIP1, IGFBP2, ITPRIP, IQGAP3, SPAG9, POLL, DIPK1B, TAP1, FAM13B, GPX7, THEMIS2, ZNF687, BCAR1, SAMD9L, MBD2, CD34, ENTPD4, SLC12A2, PLAAT1, GDA, ELOVL5, COL1A1, AKT2, ARHGAP42, ABCB10, IL13RA1, IRF6, DHRS12, CYTH1, C1QTNF1, MCL1, FBXL5, RACGAP1, XK, RAD54L, AP5B1, LYPD2, SNX18, TMEM33, NOTCH1, PTPRJ, IL4R, RAP1GAP2, PIGB, TCEA1, MPO, PISD, TNFSF11, SLC16A9, LNX2, ANKH, DEPDC1B, TET1, DAPK2, CENPH, KIF18A, CLSPN, TMEM154, TMEM158, KLRG1, CAPN2, DOHH, HOOK1, SMOX, CCL3, CD7, ODAPH, MLC1, TECPR2, KRT80, TPD52L2, TF, FADS2, SLC43A1, FSTL3, TNRC18, HRK, DAAM1, PBX2, MTPAP, PAPSS1, TRIM25, XDH, RNF14, POMC, SLC22A23, PI3, DENND3, TTLL3, TRAFD1, DDX60L, HIF3A, STX12, AK7, RCAN2, NBPF26, TLR2, MCM6, IQCN, PLK1, DCAF6, CAMTA2, FEN1, CASS4, RPLP0, HYCC2, IFIT1B, OCIAD2, PPP2R2B, RTP5, CORO2B, ARMH2, ZMAT2, TMEM37, WDHD1, COBLL1, ZNF200, NLRP1, YOD1, ARHGAP23, UBE2S, PROK2, PSG11, SETMAR, CCN3, IFNAR2, HPS3, GNG8, PSD, STAT1, SEMA3B, ADM, POLR3K, SLC4A10, TMEM119, SLFN12, CDK8, GASK1B, MINDY1, RPGRIP1, RAD51AP1, AFF2, PHOSPHO1, RNF19B, PLEKHA4, PHLDA2, AXIN2, TUBB6, JCHAIN, DLK1, VAT1, PKLR, ASAP3, ZNF346, CAVIN1, RAB33B, GABRE, MEX3B, SPTB, TMEM127, GJC2, LGALS9C, LRRC1, TRO, SIGLEC16, CACNA1E, IKBIP, OR10Z1, PLPPR2, UBFD1, NDC80, PNMA8B, ID3, IL18BP, PDE7B, SLC16A10, SDCBP, LMTK1, VSIG10L, GPR15, C1orf216, ZNRF1, TIMP3, RLIG1, RBM38, ERF, HAPSTR1, HSH2D, AQP9, NYNRIN, PLS3, CEBPD, MS4A4A, UTY, PLCG2, PECAM1, ELOB, TRAF4, ACOT11, SMAP2, SPTA1, ZNF185, DEPP1, CDK5RAP3, SSH1, AJUBA, SERPINE1, PIM1, NPM3, KIT, C21orf58, CDYL, CHEK1, TTC39A, ACKR1, BCL7A, AKT1S1, ZNF746, PATL2, SLC51A, HK1, OLFM4, ATF6, IFIT1, PROS1, NINJ1, PTX3, MAN1C1, SERPINB10, RAB3IL1, MAML3, CBS, MBD3, GADD45GIP1, LPGAT1, DIXDC1, IDS, EPHA4, CA8, SIGLEC9, SLC28A3, STRADB, SLC2A4, DIAPH3, CDKN3, PLCB4, ABCA13, ITGA9, CEACAM8, IGLL1, CDCA8, CTSB, CLDN1, RER1, DNAJA4, EBI3, SOCS2, PTCH1, ABCA3, RBFOX2, ERCC2, SDSL, MYBL2, SLC7A5, BDH1, CTSG, KIF11, PROM1, FBXL13, RCBTB2, IFITM3, SMC4, PRNP, RASGEF1A, TDP2, VPS9D1, KATNIP, SH3GLB1, TRIB1, MYL4, RGCC, FFAR2, PTGIR, TRIM22, PRSS57, SPINK2, RHD, PFKFB4, CACNA1I, RUNX2, ERGIC1, SELPLG, RNF144B, GZMH, GRAMD1C, STX3, ESCO2, DYRK3, ZNF839, JAG2, C4orf50, HERC5, LPCAT2, APOBEC2, C1orf226, PPFIBP1, PPT1, FRMD4A, NEK2, RAB3IP, HELLS, MICAL3, ELF3, SUSD3, ATP5F1E, MAPK14, BTRC, SV2B, SP110, CREG1, RHCE, MBOAT7, ASPH, LVRN, VANGL2, SMCHD1, TMEM9, CTSC, PELI1, GMPR, PAQR9, GPLD1, NIBAN1, ARL3, PHYHD1, ADAMTSL5, S100B, QPRT, AZU1, CEACAM6, CARD8, KIF2C, PLAUR, BEND2, MFSD6L, HAS1, ALS2CL, PPP1R3B, CDCA2, CD38, CDC42SE1, MYO1F, DZIP1L, FRAT1, ZNF23, RNF123, SCPEP1, MAEA, DBH, RGL2, CCDC68, C1QTNF4, CD84, CRISP3, UBALD1, COL5A3, PRR5L, PIGQ, SLC26A11, PHTF1, NCF2, FAM229B, SLC25A38, AHSP, ICOS, GALC, OPTN, MRPL14, ARHGAP32, XPO7, AHSA1, NFIL3, LIMS2, MMP8, NPR3, MLLT3, IGF2R, F2R, CKS2, MIMS2, CASP1, CARD19, RNF11, SNX20, ILF2, USP20, FLCN, ATIC, NT5C2, KCNJ2, KIF15, SOS2, CAT, HMOX1, VOPP1, PCNT, SKA3, ST6GALNAC3, TUBB, NAIP, LPCAT3, SORL1, DYNLT5, CCDC71L, DPF3, ATP5MG, ARHGEF5, HPGDS, ODC1, BRK1, HACD1, CDC45, SLC14A1, PTTG1IP, SMIM5, RPL29, SCD5, HSPA6, FRAS1, PKIA, OPA1, DHRS3, SMIM3, CLEC12B, KDM3B, GBP4, CASTOR2, HMGA1, CASZ1, CYTL1
